Paper: PMC8659735
Gene lists read by software from the paper's tables and supplementary files (Rummagene). Names were converted to human gene symbols, whatever the organism studied; row order is not kept.

Column: main.nxml--Cytokine_Panel_1b
Caption: inflammation markers were measured, including cytokines, chemokines, GFs, and soluble products of immune activation (**Supplementary Table S4**)  Multiplex Immune Panel Markers Measured in the Prostate, Lung, Colorectal and Ovarian Cancer Screening StudyGM-CSFIL-10IL-12 (p70)IL-15IL-17IL-1βIL-1RaIL-2IL-31IL-4IL-5IL-6IL-7TGFαTGFβ
Genes (10): IL10 IL15 IL17A IL2 IL3 IL4 IL5 IL6 IL6R IL7
